Paper: PMC10029157
Source: Rummagene, which extracts columns of genes from supplementary tables. Genes are given as human symbols even where the study used another organism, and not in the table's order.

Column: 12862_2023_2107_MOESM5_ESM.docx-0-Gene_symbol
Caption: of contenders for the role of ancestral proteins were found (Additional files 1 and **5**)  Additional file 5: Table S3. Contenders for the role as ancestral proteins
Genes (21): MUC5B, ZAN, KPLCE, FRAS1, KCP, PEAR1, CRIM1, MUC5AC, FBN1, FCGBP, NFX1, MEGF6, NOTCH1, NFXL1, STAB1, AGRN, VWF, MEGF10, LAMA5, LCE5A, TENM3
